Gene lists read by software from the paper's tables and supplementary files (Rummagene). Names were converted to human gene symbols, whatever the organism studied; row order is not kept.

Genes (25): SENP3, SENP7, GABARAPL1, ZNF451, XIAP, RNF111, ATG4B, PIAS4, HUWE1, SENP5, GABARAP, GABARAPL2, ATG4C, ARIH1, CBX4, TRIM27, SENP6, ATG4D, SENP2, UBE2F, SUMO3, SUMO2, MID2, SUMO4, MDM2
Column: v1.xml-Table_1-Categories

Genes (22): ESRP1, FOXM1, AR, KMT5A, TM9SF3, UBD, UBE2M, KPNA2, PIAS2, DHX36, SUMO2, BAP1, EGFR, SENP1, RPL10, PDK1, SUMO1, PTPN11, PTEN, NCOA4, MUL1, CUL5
Column: v1.xml-Table_2-UBL_enzyme

Paper: PMC13814902
